Source: Rummagene, which extracts columns of genes from supplementary tables. Genes are given as human symbols even where the study used another organism, and not in the table's order.

Genes (48): HNRNPM, HMOX1, CXCR4, UBC, SOCS3, PTPRF, ELAVL1, ETV5, CTSD, BCLAF1, EIF4G1, HNF4A, MEST, EPAS1, UBP1, CASP1, DUSP1, MAP4K5, KYNU, HIF1A, SETD2, TPM3, SOS1, KRT17, COL7A1, SUMO2, CDC27, SAT1, EGR1, C3, LMO7, ELL2, FAM114A1, SKP2, MAP2, MRPL1, TXNIP, YAP1, ABCD3, SERPINE2, CLSTN1, FOSL2, APP, LAMA1, ERRFI1, RUNX2, PAPSS2, S100P
Column: CAS-112-3533-s001.docx-4-Label
Caption: DreamTaqTM Green PCR Master Mix system (Fermentas). All primer sequences are shown in Table **S1**  Table S1: Sequences of primers for real‐time PCR.Table S2: Xenografts in nude mice.Table S3: KEGG and GO analysis of TCGA database.Table S4: KEGG and GO analysis of microarray data.Table S5: Genes involved in the protein‐protein interaction network  Click here for additional data file

Paper: PMC8409423
